Paper: PMC10751514
Source: Rummagene, which extracts columns of genes from supplementary tables. Genes are given as human symbols even where the study used another organism, and not in the table's order.

Column: CTM2-13-e1518-s010.xlsx-fpkm_3rep-Gene-ID
Caption: protect females from complete functional loss. 28 The 5hmC reads number of genes (Table **S4**)  Supporting Information  Click here for additional data file
Genes (157): ACE2, AFF2, AKAP14, ALG13, AP1S2, ARHGAP4, ARSD, ARSF, ARSH, ARSL, ASB11, ATP7A, ATRX, ATXN3L, AVPR2, BEND2, BMX, BRS3, CA5B, CD40LG, CDK16, CLTRN, CNGA2, CNKSR2, COL4A6, COX7B, CPXCR1, CTPS2, CXorf38, CXorf65, DACH2, DDX3X, DGAT2L6, DNAAF6, EFHC2, EIF1AX, EIF2S3, F9, FAM9B, FAM9C, FGF13, FMR1NB, FOXO4, FRMD7, FRMPD3, FUNDC1, GABRA3, GABRE, GEMIN8, GPM6B, GPR143, GPR174, GRIA3, GRPR, GUCY2F, GYG2, HCFC1, HMGN5, HS6ST2, HTR2C, IKBKG, IL1RAPL1, IL1RAPL2, IL9R, IQSEC2, KDM5C, KDM6A, KIAA1210, L1CAM, LANCL3, MAGEA11, MAGEA4, MAGEA8, MAGEB18, MAGEB3, MAGEC3, MAGEE1, MAOA, MAP3K15, MED14, MID2, MPC1L, MSL3, MXRA5, NAA10, NAP1L3, NDP, NHS, NHSL2, NLGN4X, NOX1, NR0B1, NUP62CL, NXF3, OFD1, OTC, P2RY10, PABIR2, PASD1, PCDH11X, PCDH19, PHEX, PIR, PLAC1, PLS3, PLXNB3, PNCK, PNMA3, PNMA5, PNPLA4, POF1B, PPEF1, PQBP1, PRKX, PTCHD1, RAB9A, RBBP7, RBM3, RENBP, RIBC1, RPS4X, RTL4, RTL9, S100G, SH2D1A, SH3BGRL, SHROOM2, SMC1A, SRPK3, SRPX, SRPX2, STS, SYAP1, SYTL4, TAF7L, TASL, TBL1X, TCEANC, TIMP1, TRAPPC2, TRPC5, TSPAN6, TXLNG, UBA1, USP9X, VGLL1, VSIG4, WAS, XG, XK, XKRX, ZFX, ZMAT1, ZNF157, ZNF280C, ZNF711, ZRSR2
